Paper: PMC5352145
Gene lists read by software from the paper's tables and supplementary files (Rummagene). Names were converted to human gene symbols, whatever the organism studied; row order is not kept.

Column: ppat.1006260.s005.xlsx-Sheet1-Unnamed_5
Caption: 34 (75.6%) have human counterparts, and 22 (48.9%) have human counterparts associated with disease (**S5 Table**)  Ma549 LT50 top association human orthologs(XLSX)  Click here for additional data file
Genes (81): TNIK NUB1 MSI1 HIVEP2 RAB3C CFAP410 HNRNPA3 CYP4A22 NCOA3 CYP4F11 APOH HIVEP1 GLRA2 RAB1A CYP4A11 ZNF831 CYP4F8 GABRP TDRD1 PTPRS GLRA3 RAB3A GLRB GABRR1 AS3MT MAP4K4 DAZAP1 SELP MRPL34 NAV3 MSI2 ADGRB3 CYP4B1 CYP4X1 USP34 RAB3B CYRIA RAB26 ASH2L RAB10 ADGRB1 NFASC RAB1B SHTN1 RAB8B PTPRD TMT1A NOL9 CYRIB SELE NRCAM ESPNL COQ5 MKS1 CYP4F3 CHL1 NAV2 MCTP2 NAV1 SIK3 EIF4G3 CYP4F2 GPR139 HIVEP3 METTL27 MRPS12 CYP4F12 NCOA1 WDR6 RAB37 MINK1 DDX20 TMT1B DAG1 NCOA2 PTPRF COQ3 GPR142 MCTP1 EIF4G1 RAB13
